Source: Rummagene, which extracts columns of genes from supplementary tables. Genes are given as human symbols even where the study used another organism, and not in the table's order.

Genes (1498): CYP2S1, RNASEK, LCMT1, C18orf32, TNF, VRK2, EIF4G3, ATP6V0C, PLEK, RPL17, H2AJ, NUCKS1, RAB34, GNAI3, CALCRL, SF3B1, SPN, CHMP4A, NSMCE2, USP9Y, OTUB1, LSM2, OTULINL, RNF126, CUL4A, DNAJC15, FOXN2, APRT, F8A1, NDUFB1, SF3B6, ATP5IF1, PFDN5, FTH1, CTSZ, DUSP2, BIK, H3-3B, S100A13, IFNGR2, AP2S1, NME2, NDRG2, PLGRKT, FBXW5, NDUFA9, UBE2D3, SNRPC, EVI2B, NUP58, UCP2, TRMT112, UPP1, RPS27A, CEBPB, PHTF2, ZNF366, AP2M1, COMMD3, MARCKS, CTLA4, CNN2, PFKL, PUM1, RNF5, PLCG2, CYYR1, RRM2B, APOC1, CSRNP1, ZMAT5, CLEC2B, NDUFA3, APOBEC3A, RNF166, VAC14, RETN, CD80, SLAMF7, RAB11FIP1, PPP1R15A, DLD, RGS19, CD52, ZFP36L2, RPL35A, BCL2L1, CMTM7, ZNF638, SLC25A4, RHOA, G3BP2, RESF1, CSF2RB, CXCL9, LCP1, PMM1, LIPA, RRAGC, BLOC1S4, CCT4, PTPRC, CAPRIN1, TAOK1, LRCH4, KCTD14, LMAN1, CENPH, PPP2R1A, SUMF2, RPS29, SGK1, GCHFR, PRPF19, EIF3E, RPS18, PPP1R2, SERPINB6, MYBL1, SCAMP2, S100A6, SOCS1, IL21R, NUDCD2, RABGAP1L, HSBP1, NLRC5, CCL17, SLC12A7, CDC73, H2AC6, TRIM22, LPXN, PCBP2, EIF2AK2, SEPHS2, KDM6B, TNNI2, PAPOLA, RBM34, PRKX, DDX46, CLDND1, HIGD2A, PHIP, AGK, HCST, FAM135A, COXFA4L3, CYBC1, KLHL6, YWHAQ, FYTTD1, CARM1, PRKD3, SEM1, MESD, HOXB2, ANKRD40, PFDN4, TOMM5, FOS, IFIT2, CD69, PHF3, MED13, RASGRP3, CCNH, TSPO, MAP4K3, CIRSR, MPG, RPS25, DAZAP2, MRPL51, GADD45GIP1, GPAT4, OAS3, MRPS35, C1QC, IFI44, PPP1R15B, BPTF, RARA, LYZ, NUPR1, LGMN, PLAC8, AMFR, GORASP2, ACSL1, GNG5, TRIP6, TBL1XR1, MT-ND2, ERP44, MRPS25, C1orf21, MED31, GCC1, RPL4, PPM1K, UBE2D2, HSPA1A, YWHAE, TTF2, TRIB1, MRPL48, MICAL1, LZIC, SLC29A3, HNRNPH1, ZNF267, KPNA4, MRPL9, ACTR3, LYN, CNBP, EP300, SLU7, CBX3, RPSA, CD83, SNRPE, RGS1, TRIM28, EFR3A, ISCA2, DAZAP1, ZNF33A, DAPK1, RAB11B, SERPINB1, SERGEF, G0S2, RTF2, BCL10, PSMC3, RWDD4, POLR2K, MT1X, TMEM101, WIPF1, CSNK1G2, AGRN, SMG1, CD81, CBFB, HLA-DQB2, NECTIN2, RPL9, AKIRIN2, TRAPPC2L, POLR2L, PPA1, ARL5A, TRAFD1, ZFP36, REEP3, ANKRD11, WASL, FOSB, PIK3CB, TUBB, CNTRL, TNFAIP3, BAZ1A, RPL10A, C1QB, HNMT, MTIF3, IRF1, PLEKHB2, ATP5PB, RNF7, ACP5, SLC31A1, CD86, ZBTB1, CAMKK2, GDI1, CCL7, PCMT1, EIF4G2, GOLGB1, LPAR6, CXCL8, RAB10, CSTA, CCDC66, SPTAN1, CHP1, SPATS2L, SIPA1L3, SET, ARHGEF2, NFKBIZ, HMGA1, DYNLT1, ITGA4, LACC1, PCK2, SAR1A, SDHA, NDUFS5, CTSC, ZFAND2B, KRT10, EIF5, DDX5, ARID1B, PPP2CA, PHLDA2, HMGN3, ARAP2, BRI3, MYL12B, CWC22, CMC2, FAM222B, PTPRA, FAM177A1, VMO1, TIPARP, STAT2, CRIPT, SDHD, H2BC12, PTP4A2, UBE4A, ADD3, GMPR2, ZNRD2, SLC25A39, ERGIC3, SIPA1L1, CTNNB1, NPM3, RHOB, ZNF791, SRSF7, LTAP1, RPL27, GCSH, ATP1B1, HUWE1, ARL13B, AQP3, RPL15, USP8, SLC25A32, CCL2, COPS2, TBC1D4, PARP12, MAP1LC3B, DYNLL1, AHR, MKLN1, ENPP2, CFLAR, NAP1L1, NBEAL2, FBL, STX12, TPI1, CIRBP, SLC25A28, GAPDH, LMNB1, SAMM50, DUSP1, CTBS, PALM2AKAP2, JAKMIP2, CLIC1, MXD1, DCXR, HCFC1, BAG1, UBE2F, RPL41, FNIP2, HEXA, IDS, AREG, CAMLG, CCL4L2, PNN, OAS1, JAK3, RAP2C, RAB5C, STXBP2, RBM26, LSM4, RPS11, BIRC3, NDUFA13, NXT1, USP18, ROCK1, STK17A, ZNF562, OTUD6B, HNRNPA2B1, CD59, LASP1, RPS6, ELL, ZBED11, KDM5B, TBX19, SSU72, C8orf76, ESYT2, MT-ND3, GMPR, PLAAT3, GPD2, TINF2, NAA38, NRBF2, ZMIZ1, ARHGAP9, CAST, TAP1, GLB1, CTSL, OAS2, MCOLN2, NBPF12, SMARCA5, REEP5, GSTP1, PSMA3, ATXN7L3B, BBLN, SLC66A3, AHNAK, IQGAP1, C9orf85, FKBP1A, FTL, UBFD1, IFI44L, TEX30, RAB31, IFITM1, APIP, CETN3, SMAP1, RPL10, ZC3H13, C8orf33, MICOS10, ELOB, DNAJC2, VAMP5, SPCS3, GLUD1, HLA-DPB1, TYMP, TMED4, MCFD2, SETD1B, HMGN4, UQCRQ, YBX1, LY6E, PPP1R35, RPS5, VPS13C, CDCA4, ADPRS, PPP1R14A, SLC7A5, GNPTG, ECPAS, RCC1L, SRSF5, NDUFA2, ALDOA, PTK2, QPCT, CRYBG1, TYROBP, RNASET2, ANP32B, YPEL5, OXSR1, STK38L, PSMB4, ST3GAL1, CES1, PSMD6, EVI2A, MS4A4A, RPL24, TRAPPC6A, PUM2, LGALS1, SMIM10L1, SIN3A, OGA, RPL36A, ARL4C, SEC61B, MAP4K5, RPL3, RPS23, HES4, MAFF, HNRNPUL1, ZC3H7A, GBP1, ZRSR2, TMBIM1, ISG20, PHF11, STX11, MIMS2, RPS20, KTN1, PHF21A, KIAA0040, POMP, NUP62, CSNK1D, THOC7, SNU13, RPL29, AKAP13, CCNL1, DDIT4, RHPN1, RPS4X, POLR2F, BTLA, SOD2, APOL6, ZMPSTE24, ATL3, SLC25A37, HPS5, IQGAP2, HMGB2, WDR1, TAX1BP3, DSTN, MIER1, COPS9, ATOX1, SHTN1, RPL21, NR4A3, MBNL1, TNFSF8, ACTR2, SLC31A2, PRR13, WDFY4, ZUP1, TARS1, SAMHD1, BCL11A, MCL1, RPS10, TVP23B, SPI1, PCM1, HLA-E, PHYKPL, PIKFYVE, SAV1, DARS1, AK6, HLA-DMB, EXOC6, RCBTB1, DPYSL2, ATP6V0E1, SAMD9L, ETV6, SYNRG, NPIPB5, APOE, ATG12, NDUFB5, NFKBIA, CD9, C12orf76, TSC22D3, HMOX1, CTSD, CFAP97, STT3A, UQCC5, TFPT, SEC11A, FDFT1, SLC7A11, SLC25A29, C1QA, MIDN, GPR65, SAT1, PDE4B, MED12, PTOV1, ATG16L2, UBE2V1, PURA, CDC42SE2, DNTTIP1, DDAH2, HLA-DQB1, RPL36, SNX6, MYD88, TMOD3, TMEM50A, SH3TC1, SUPT6H, INSIG1, TGIF1, CCDC82, SENP5, MSMO1, CCDC59, SYK, KRCC1, SRSF10, BZW1, ITM2B, MEF2C, TRMT1, MGAT1, ASF1A, ELOC, RBM3, ACIN1, NR4A1, RAB8B, PLP2, FKBP1B, MT-ND5, SRSF11, DNAJC7, IER2, PAWR, GNG7, FN1, PSMD7, YAF2, ITPRIP, EDEM1, RPL31, UBE2L6, MT-ND4L, SLC38A1, RPL23A, TUBA1A, CMTM6, RPLP2, PRP4K, INHBA, IL1RN, PPP4C, ABHD5, BCKDK, STMP1, PPHLN1, ABHD14B, TMBIM4, RNF123, DUSP3, RPS14, DCTN3, RPS9, CCDC107, CFD, NOP53, SRGN, COX5A, YDJC, JUN, TMEM273, MRPL38, IFI27, SELL, SEC14L1, SLC38A2, PSENEN, FUOM, SPTSSA, SLC30A9, SUPT5H, GET3, PPP1CB, ARFGEF2, TMX2, ARF6, EXOSC1, MRPS18B, WARS1, GABARAP, RTCA, SOCS3, PDPK1, HP1BP3, TAP2, TUT4, SIGLEC10, MRPL53, EIF4A2, CCL4, EMG1, PRKAG2, SRP19, ATP1A1, MRPL23, ATP6V0A2, ST8SIA4, RBMX, PTPN18, MYH9, TIMM8B, ANXA1, ZNF292, RAD23B, PRXL2C, NR4A2, IFT25, CD1C, RPS17, IRF2BP2, SH3GLB1, FCGR3A, GNPTAB, UBE2R2, BLOC1S1, JUNB, PLAAT4, ARHGAP27, MTCH2, ADAM8, SLC39A10, TCF4, COTL1, RPL26, PRKAR1A, ARL6IP1, NDUFA12, CTNNA1, MRPL33, IFT20, SDS, S100A9, PNPLA2, HAUS2, FCRL6, TFRC, CHURC1, EFCAB14, ORMDL2, PSMA7, RIN3, HLA-F, ANXA4, DENND5A, CDKN1A, GTPBP1, NFE2L1, PFKFB3, FRYL, LAMTOR3, CGGBP1, PLAUR, TOMM7, XPNPEP1, LTA4H, DUSP5, SKIC2, FCGRT, PRKDC, DOK2, DNAJB1, MAPKAPK3, ZBTB38, RPL23, FGL2, DNAJC8, RPS27, ZCCHC10, LENG8, SFPQ, NUBP1, GPATCH8, CISD2, TLNRD1, OAZ1, DDX3X, METTL5, DHRS3, MAPRE2, C8orf82, WDR41, PSMA2, NUCB1, N4BP2L2, IL16, STOML2, EIF4EBP2, TXNIP, TRPS1, ZNF652, RSAD2, CPSF2, RBBP6, PRR14, CD3D, NSA2, NDUFA8, CCL18, TRIM38, ARAP1, LYRM7, GPR157, RIPK2, HLA-DQA2, ATF3, CPSF6, MPHOSPH8, MOSPD2, CIAO2A, CXCL16, GSPT2, ABRACL, OASL, C19orf53, IGF2R, CHORDC1, KLF6, CLEC9A, GK, TNRC6B, BTK, RPL6, ASAP1, SNX13, PARM1, LGALS2, NABP1, REC8, SNAPIN, RAB7B, RPL32, CNPY2, CLSTN1, ATG3, VPS16, PTPN1, GRIPAP1, ATG13, NRAS, DDX23, ATR, S100A4, IAH1, ATP6AP1, PDIA4, CPNE8, CST7, GTF2B, IRF2, TMBIM6, ACTB, RPS15A, COX17, ZMIZ2, RHEB, FBP1, DEDD, SP140, PPP4R3A, APLP2, RPS7, RRP7A, TP53, RPS6KC1, HLA-C, XRN2, SLPI, IMP3, PLK3, CD84, METTL25B, ITGAE, MT2A, EIF1, HIF1A, LRPPRC, NEMF, CREBBP, XRN1, NADSYN1, SHISA5, RPL18A, ATP5PF, PPP6R3, NIPA2, MX1, HNRNPLL, ZNF814, DDX60L, RPL37A, BHLHE40, GNA13, CEBPD, LDLRAD4, DESI1, PET100, ATP1B3, FAM107B, XAF1, FERMT3, YWHAB, IGBP1, TPM3, CYTIP, NDUFB7, SLC43A2, DUSP4, RPS13, CD74, KARS1, RAPGEF1, PNRC1, SIVA1, ATP5F1C, RPS16, GLIPR2, MAP3K2, MTERF4, MAP3K8, SHFL, ATF4, NUFIP2, RSF1, TIMM10, NDUFA11, KCNK6, CHCHD3, MAML2, DUSP18, IFI6, ARHGEF3, HGS, SAT2, TBC1D8, ZFP36L1, CNOT9, DDA1, STAT5A, COA8, CLEC2D, PPID, SNX10, ZFAND1, ATP5MC3, TMEM147, BRD2, KLF2, CREM, IFIH1, MORC3, RNF181, SRD5A1, ARMCX6, MRPS24, SLC11A1, UBE2L3, NDUFS4, CTDP1, NEU1, MOCS2, CBX6, ANO6, ANGEL2, C1orf56, LST1, PGK1, BACC1, SERPINA1, CFDP1, MCUB, GNB2, SEC11C, SECISBP2L, RPL13A, CHD6, VMP1, H2AZ1, CTSS, AFF4, RAC1, TWF2, UGCG, VAMP2, MYOF, ADNP, ECHDC1, CST3, TRAF4, EPSTI1, RPL38, GOLIM4, PNOC, ADCY7, WDFY1, NIFK, ZFAND5, HSPD1, PRRC2C, DAPP1, MTHFD2, ANXA2, PTMA, AAK1, MTMR10, BCL2L11, NDUFAB1, TOP1, C16orf54, FLOT1, RSRC2, CEP57, GADD45B, STXBP3, ANAPC15, CHST11, HNRNPH3, DDT, DENND1B, ATP5MK, RSL24D1, ZCCHC9, TXNDC17, TGS1, SPPL2A, IFITM3, MT-CO2, G3BP1, NAAA, DYNC1H1, CHLSN, AP2B1, CWC25, EEF1D, PCNP, HNRNPU, PRKCSH, GPER1, SYNGR2, SPATA13, RPL13, RUFY1, CYBA, KCTD12, JOSD2, CLNS1A, GOLGA2, MS4A7, CCNT2, SEMA4A, CD38, PPP1R14B, IFI30, RHOC, UBE2B, NAPSA, RPL27A, KDM2A, RASSF2, GADD45A, PPM1A, UBA1, NHLRC3, ACAA1, TMEM59, MAPK1IP1L, FABP4, MAT2B, B4GALT1, NAMPT, HDDC2, MELTF, HSDL2, TIMP1, GPALPP1, NT5C, STK17B, ZC3HAV1, SH3BP1, DNAJA1, NMI, PLEKHO1, ARF5, PPP1R21, PLEKHJ1, DBNL, ASAH1, MAN1A1, AIF1, POLR3H, MRPL3, ATP5PO, EIF5B, PNKD, ATP6V1G1, USP12, PLSCR1, TMSB4X, ZFY, HERC5, RPS2, ITPRIPL2, GRN, RPL34, ATP5MJ, PARP15, CNOT10, PSMB9, PSMC6, PECAM1, GRINA, CD40, UBE2K, ARHGAP5, CERS6, TSG101, UBE2E3, GTF2H1, RPL30, SCD, CISD3, MS4A6A, OXR1, PHLDA3, RAB32, TNFSF10, SLC25A1, RHOG, DNAJC19, CCL8, ALOX5AP, MRPL58, SERPINB9, ITPKB, CHD2, ARL6IP5, RELB, MED21, GAS6, UNC119, CD55, NEDD8, SH2B3, CHMP4B, BATF3, CCDC126, CRIP1, RNASE1, VIM, LYPLAL1, NSMCE1, UBXN4, EDF1, DPH3, COX14, RUFY3, PSMA6, CCDC6, PLPP1, TRA2B, RASA4, ATP5MC1, POLR2I, ACAT1, DDX18, LRRC40, PLEKHG2, ANAPC11, TIMMDC1, SAP18, PABPN1, SARAF, C15orf40, MRPL20, PCBP1, RALA, NSD3, ZSWIM7, TRAPPC3, SHMT2, RAB8A, MT-ND6, TLN1, SRRT, PPP1R12A, VSIG4, PLXNC1, CDC42, FUCA1, NAA10, RHOF, DEGS1, REL, SF3B5, CHMP1B, RELT, NCOA1, UQCRH, PI4K2B, SMIM29, GLOD4, PIM3, NRDC, ANKRD39, CANX, AP1S2, RANBP1, KRAS, RSU1, S100B, SLC24A4, CYB5R4, CEBPZ, IRAK2, ELF1, GMIP, PITPNB, IRF7, MX2, PSMG2, DNAJB6, CARHSP1, SLC20A1, CLIC4, FYRD1, YWHAH, QTGAL, LAG3, CYTH1, SAFB2, HLA-DRA, FBRS, PTGES3, RPS8, MCOLN1, TXNL1, IFIT3, TMEM167B, NDUFC2, U2SURP, TMEM120B, ZNF277, HSD17B11, ERO1A, THRAP3, RPS19, DCTN4, SGPP1, KIF16B, HLA-DOA, SMAD7, IFI16, NDUFA10, LY96, SGK3, PELI1, RPS15, COX6C, PNISR, ANPEP, TGFBI, DPY30, KIF2A, TNFSF13B, HEXD, PPIL3, PLAA, MCEMP1, CSF2RA, SNRPF, NET1, FMNL1, EMD, ECH1, ATXN2L, ESF1, RUBCN, MYCBP2, BAZ2B, KIDINS220, GCA, RPS3, KLF4, SERP1, HSH2D, CAMTA1, PHF14, NFE2L2, NASP, SCARF1, PRRC2B, SAMD9, LAP3, NXF1, NRM, RPL7, SNAP23, LIMA1, CAND1, ATP6V0D1, MT-CYB, SLC9A7, JARID2, IER3, MAN2B1, CDC42SE1, NAPA, NT5C3A, JPT1, MAD2L2, HDAC2, BICD2, POLB, GNB1, PTBP3, ATP5MF, CACYBP, CCM2, ATP5F1A, SDE2, KAT2B, IFITM2, SYF2, TAMALIN, UBA52, CD2AP, PICALM, MALT1, HLA-DPA1, PPP1R18, ILK, RPL35, FLT3, VPS35, CD63, HLA-DQA1, NDUFB8, LIMD1, DNAJC13, ZNF22, SOS2, TES, PTPN2, SNRPN, CIITA, TGM2, CCL3L1, C3orf38, SLFN5, ELAVL1, LSM12, ARHGEF1, IFNGR1, SSB, LMBR1L, RILPL2, PTGER4, STAT1, RBIS, SUB1, ESRRA, LAMP3, CCNB1IP1, ZYX, PARP14, EEF2, PFDN1, MYL12A, CRTC2, CCNI, EEFSEC, NOTCH2, PDIA3, TGOLN2, PTGES2, GPR137B, MEMO1, IMMT, VHL, PRPF38B, ROMO1, DNASE1L3, CCND3, VPS26C, MZT2B, PSAP, NINJ1, MT-CO1, USP10, KDM7A, MT-ATP8, BBX, PTPN6, SNX8, YTHDC2, FOXN3, CALM2, ISG15, NFATC3, PLXNB2, ETFA, AXL, PWWP2A, BID, MARCO, CFP, EXOC5, PDE4DIP, NFAT5, GATAD2B, SLC30A5, STAT6, HSP90AA1, BOLA2-SMG1P6, TMED5, SMCHD1, NUTF2, ENY2, MGST2, EIF3L, BCCIP, IRF9, SNX22, SLIRP, PYURF, KIAA1191, ATP6V1E1, DIPK2A, TXN, RPAIN, BCL2L14, CD44, EMILIN2, DYNLRB1, HERPUD1, TFG, ADGRE5, FCGR1A, COXFA4, ERBIN, ALDH2, MGST1, S100A8, ACADVL, S100A10, DIMT1, CLIC2, H2AC19, RNF213, TSPAN13, CREBRF, ELOVL1, APOBR, PARP9, SLC1A5, SLC41A2, NKTR, H4C3, PRDX6, LLPH, KPNA6, KHSRP, OGFRL1, JOSD1, B3GNT7, BCL2A1, TCEAL8, MIEN1, TMUB2, ELMO1, NUDT21, WBP4
Column: pnas.2018587118.sd01.xlsx-cDC1_severe_vs_the_rest-Unnamed_0

Paper: PMC8017719 (part 3 of 3)
